Gene lists read by software from the paper's tables and supplementary files (Rummagene). Names were converted to human gene symbols, whatever the organism studied; row order is not kept.

Genes (12): MT-ATP6 MT-ATP8 MT-CO1 MT-CO2 MT-CO3 MT-ND1 MT-ND2 MT-ND3 MT-ND4 MT-ND4L MT-ND5 MT-ND6
Column: main.nxml--Gene
Caption: through Sanger sequencing of the whole mitochondrial genome in all cybrid cells during culture (**Supplementary Table 2**)  Analysis of Whole Mitochondrial Genome of the 12 CybridsD-loop12S rRNA16S rRNAND2COIATPase6ND3ND4ND5CytbCO1CO3ATPase8COIIIND1tRNA AspND6tRNA LysCOIIND4LtRNA Thr

Paper: PMC8053626
